Paper: PMC8369408 (part 1 of 2)
Source: Rummagene, which extracts columns of genes from supplementary tables. Genes are given as human symbols even where the study used another organism, and not in the table's order.

Column: NIHMS1727018-supplement-5.xlsx-BRAF_Shortening_10kbTSS-BRAF; NIHMS1727018-supplement-5.xlsx-BRAF_Shortening_10kbTSS-Melanocyte
Caption: with isogenic mutants and associated with a decrease in gene expression levels (Figures 4C–4E; **Tables S4**)
Genes (410): ACTB, ACTG1, ADCY9, ADM, ADM5, AGAP3, AGER, AGPAT1, ALDOA, AMDHD2, ANKRD13B, ANKRD23, ANKRD28, ANKRD39, ANXA5, APH1A, APOLD1, ARID1A, ARID1B, ARMC9, ARMH4, ASAH1, ASIC3, ATM, ATP10A, ATP1A1, ATP5F1B, ATP6V0C, ATP6V1A, BACE2, BAZ2A, BCL6, BCL9L, BHLHE41, BICDL2, BMP4, BMPR2, BRD2, BRI3, BTBD18, C1orf54, C3, C8orf44-SGK3, CA14, CABLES1, CARS2, CCDC106, CCDC85B, CCND1, CD151, CD44, CD63, CD81, CDC25B, CDC42EP3, CDK2, CDK5, CDKN1B, CDKN2C, CENPB, CERT1, CHD4, CIMIP2A, CIRBP, CITED1, CKS2, CLCN7, CLIC1, CNTROB, COPS5, CRAMP1, CSPP1, CTDNEP1, CTNNB1, CTNND1, CYB561A3, CYB561D2, CYGB, DALRD3, DAO, DDAH2, DGKA, DHX16, DMPK, DNAJC14, DUSP6, DVL2, EEF1A1, EEF2, EGFL8, EGLN1, ELP5, ENO3, ERF, ETS1, EZR, FAF1, FASTK, FDFT1, FDPS, FEM1B, FLAD1, FLRT2, FMC1-LUC7L2, FMN1, FOSL1, FOXH1, FRMD8, FZR1, GABARAP, GANC, GCAT, GCNT2, GIT1, GLMP, GPAT4, GPR108, GPR137B, GPR143, GSK3A, GTF2H1, H1-0, H2AC13, H2AC14, H2AC17, H2BC13, H2BC14, H2BC17, H3C10, H3C12, HAUS8, HCFC1, HDGF, HES1, HEXIM2, HLA-DMA, HMG20B, HNRNPH1, HNRNPL, HNRNPUL1, HOOK2, HOXB6, HOXB7, HOXB8, HOXC10, HOXC4, HOXC6, HOXC8, HOXC9, HPS5, HSP90AA1, ID2, IDI1, IFT140, IFT80, IMP3, IMPDH2, ING1, INPP4B, INTS11, IRF4, ITPKB, JMJD6, JUNB, KAT2B, KCNAB2, KCNAB3, KCTD1, KIAA0930, KIF22, KIFC2, KIT, KLF13, KLF6, KLF9, KLHL28, KMT2D, KMT2E, LAG3, LENEP, LGALS3, LMNA, LMO4, LONRF1, LYST, LZTS1, LZTS2, MAF, MAFG, MAP3K12, MAPK8IP3, MARCKS, MAZ, MBLAC2, MCF2L, MEIS1, MESD, METTL23, MFSD11, MFSD12, MGME1, MID1IP1, MITF, MKLN1, MLF2, MLPH, MMP19, MNT, MRPL24, MRPL43, MRPL44, MSH5, MSMO1, MVP, MYL12A, MYO10, MYO1D, MYO5A, MYO9B, NAA50, NDUFAF3, NEK8, NHSL1, NPAT, NPFF, NPRL2, NR2F1, NR2F2, NR3C1, NSG1, NTN3, OCA2, ORMDL2, OSBPL9, PAGR1, PARP10, PAX3, PBX2, PCDH10, PCGF1, PCGF2, PCNX3, PDE10A, PFKFB2, PFN1, PHF23, PHLDA1, PHLPP1, PIK3R4, PIM3, PIP4K2A, PLEKHG2, PLXNC1, PMEL, POLK, POLR2F, POLR2L, POLR3G, PPP1R37, PPP1R42, PPP4C, PPT2, PRCC, PRCD, PRDX2, PRKD3, PROCA1, PRRT1, PRRT2, PSMB3, PSMD11, PTCH1, PTGES3, PTGR3, PTMA, PTMS, PTTG1IP, PYCR1, QRICH1, RAB26, RAB27A, RAB32, RAB34, RAB38, RAB5B, RAB5C, RACK1, RAP2B, RASSF1, RASSF3, RCAN1, RDH5, REXO1, RGS20, RNF167, RNF224, RNF5, RNH1, RPL23A, RPL28, RPL3, RPL38, RPP25, RPS19BP1, RRAS, RSRC2, SAFB, SAFB2, SARNP, SBF2, SBNO2, SCAF1, SCAMP5, SCD, SDCBP, SECISBP2, SEMA4C, SEMA6A, SHC4, SIN3A, SIRPA, SIRT7, SIX5, SLC18B1, SLC19A2, SLC1A4, SLC25A11, SLC25A45, SLC34A3, SLC4A2, SLCO4A1, SMC4, SMG5, SNX33, SNX5, SOCS6, SORT1, SOX4, SPAG7, SPHK2, SPRED1, SQSTM1, SRSF2, SSH1, SSPN, ST3GAL4, ST3GAL6, ST6GALNAC2, STAM, STIM2, STPG3, STRN4, TARBP2, TBC1D16, TBC1D24, TBC1D7, TBX2, TEDC2, TFAP2A, TFIP11, TLCD1, TLCD5, TLX2, TMEM138, TMEM190, TMEM238, TMEM79, TMEM87A, TMUB1, TOGARAM1, TPCN2, TRAF7, TRAPPC1, TRIM41, TRIM8, TRIP10, TSC22D2, TSHZ1, TSPAN14, TSPAN4, TTYH2, TTYH3, TUBB4B, TUSC2, U2AF2, UBC, UBL3, UBTF, UGCG, UPK2, VAC14, VCPIP1, VIM, VPS37B, WDR37, WDR6, XPO7, YOD1, ZBTB24, ZC3H12C, ZC3H13, ZEB2, ZFP36, ZFP36L1, ZFP36L2, ZMYND10, ZNF536, ZNF580, ZNF581, ZNFX1

Column: NIHMS1727018-supplement-5.xlsx-RAS_Shortening_10kbTSS-RAS; NIHMS1727018-supplement-5.xlsx-RAS_Shortening_10kbTSS-Melanocyte
Caption: with isogenic mutants and associated with a decrease in gene expression levels (Figures 4C–4E; **Tables S4**)
Genes (581): ABL2, ACADVL, ACAP3, ACSL3, ACTB, ACTR1A, ADCY9, ADGRG1, ADHFE1, ADM, AGAP3, AHNAK, ALDOA, AMD1, AMDHD2, AMMECR1L, AMPD3, ANKMY1, ANKRD13B, ANKRD23, ANKRD28, ANKRD39, ANXA5, AP1M2, AP1S2, AP2S1, APOLD1, ARF6, ARHGEF12, ARID1A, ARID1B, ARID2, ARMC9, ARMH4, ARSG, ASAH1, ASIC3, ATAT1, ATM, ATN1, ATP1A1, ATP5F1B, ATP5F1D, ATP6V0C, BACC1, BACE2, BAIAP2, BAMBI, BAZ2A, BCAS3, BCL2L12, BCL6, BCL6B, BCL9L, BCORL1, BEST1, BHLHE41, BICDL2, BLOC1S1, BMP4, BMX, BNC2, BORCS6, BRI3, BRMS1, BTBD18, C10orf90, C11orf58, C12orf76, C17orf75, C20orf96, C3, CA11, CAB39L, CABLES1, CARS2, CBARP, CBX3, CBX5, CCDC106, CCDC85B, CCR10, CD44, CD63, CD81, CDC25B, CDC42EP3, CDH3, CDK12, CDK2, CDK2AP2, CDK5, CDK5R1, CDKN1B, CDKN2C, CDKN2D, CEMP1, CENPB, CERT1, CFL1, CHD2, CHD3, CHD4, CIMIP2A, CITED1, CKS2, CLCN6, CLCN7, CLDN6, CLDN9, CLIC1, CNPPD1, CNTNAP1, CNTROB, COPS5, CPEB2, CPEB4, CRACR2B, CRAMP1, CSPP1, CTDNEP1, CTNNB1, CTNND1, CTSD, CTSW, CUL9, CUTA, CYB561A3, CYB561D2, CYGB, DALRD3, DAO, DAZAP1, DBP, DDAH2, DGKA, DHX16, DIPK1C, DLG4, DMD, DMPK, DNAJC14, DNMT3A, DOK2, DUSP16, DUSP28, DUSP4, DVL2, EEF1A1, EEF2, EFEMP2, EGFL8, EGLN2, ELP5, EMP1, ENO2, EPOR, ERBB3, ERF, ETFB, ETS1, ETV1, EXTL1, EZR, FAF1, FAM53B, FASTK, FDFT1, FDPS, FEM1B, FIBP, FKBP7, FLAD1, FLRT2, FMN1, FOSL1, FOXD3, FOXH1, FRMD8, FZR1, GABARAP, GAMT, GANC, GCNT2, GIPC3, GIT1, GLMP, GNAS, GPAT4, GPNMB, GPR108, GPR143, GPSM3, GSK3A, GTF2H1, H1-4, H2AC13, H2AC14, H2AC17, H2BC13, H2BC14, H2BC17, H2BC5, H2BC9, H3C10, H3C12, H3C4, H3C7, H4C4, H4C6, H4C7, HADHA, HAUS8, HCFC1, HCFC1R1, HDGF, HIVEP1, HLA-DMA, HMG20B, HNRNPA1, HNRNPA2B1, HNRNPF, HNRNPL, HNRNPLL, HNRNPUL1, HOOK2, HOXB6, HOXB7, HOXC10, HOXC4, HOXC6, HOXC8, HOXC9, HPS5, HPSE2, HSP90AA1, HSPA1B, HUWE1, ID2, IDI1, IFI16, IFT140, IFT80, IMP3, IMPDH2, ING1, INPP4B, INTS11, IRF2BP2, IRF4, IRX5, ITGA7, JMJD6, JUNB, JUND, KAT2B, KCNAB2, KCNAB3, KCNE4, KCTD1, KCTD15, KDM2B, KIF22, KIFC2, KIT, KLF9, KLHL28, KMT2D, KNTC1, KRI1, LBX2, LDB1, LENEP, LGALS3, LIN54, LMNA, LONRF1, LTBP3, LYST, LZTS1, LZTS2, MAF, MAFG, MAP2K3, MAP3K12, MAPK8IP3, MARCKS, MASTL, MAZ, MBLAC2, MBP, MCF2L, MDC1, MED1, MEGF9, MEIS1, MESD, METTL23, MFSD11, MFSD12, MGAT4B, MGRN1, MID1IP1, MIDN, MITF, MKLN1, MLANA, MLF2, MLLT6, MLPH, MMP17, MMP19, MNT, MORF4L1, MRPL24, MRPL43, MRPL44, MRPS18B, MSANTD3, MSC, MSH5, MSMO1, MTHFR, MTSS2, MUS81, MVP, MYADM, MYO10, MYO1D, MYO5A, MYO9B, MZF1, NAA38, NAV2, NDUFAF3, NECTIN2, NEK8, NEMP1, NHSL1, NINJ1, NLGN1, NOTCH4, NPAT, NPFF, NPRL2, NR2F1, NR2F2, NR3C1, NSG1, NTN3, NUDT4, OCA2, OGA, OGT, ORMDL2, OSBPL1A, OSBPL9, OTUD7B, PAGR1, PARP10, PAX3, PBX2, PCDH10, PCGF1, PCGF2, PCNX3, PDE10A, PFKFB2, PHF1, PHF12, PHF23, PHLPP1, PIK3CD, PIK3R4, PIP4K2A, PIR, PITPNM1, PKM, PLEC, PLEKHA3, PLEKHA4, PLEKHG2, PLEKHH3, PLXNC1, PMEL, POLK, POLR2F, POLR3G, PPP1R10, PPP1R15A, PPP1R37, PPP1R42, PPP4C, PPT2, PRCC, PRCD, PRDX2, PRKCG, PRMT1, PROCA1, PRRT1, PRRT2, PSMD11, PTCH1, PTGES3, PTTG1IP, PYCR1, QPCT, QRICH1, RAB27A, RAB32, RAB34, RAB38, RAB5B, RAB5C, RACK1, RARA, RARB, RASSF1, RASSF3, RCAN1, RCC1, RDH5, RETREG2, REXO1, RGS12, RGS20, RHEBL1, RHOBTB3, RHOF, RIN1, RNASEK, RNF213, RNF224, RNH1, RNPEPL1, RPL23A, RPL38, RPS19BP1, RRAS, RRM2, RRS1, RSRC2, RUSC1, RXRA, SAE1, SARNP, SBF2, SBNO2, SCAF1, SCAMP5, SCD, SDCBP, SECISBP2, SEMA4C, SETD1B, SETDB2, SHC4, SIN3A, SIRT7, SKIDA1, SLC16A6, SLC18B1, SLC1A4, SLC23A3, SLC25A45, SLC2A13, SLC34A3, SLC4A2, SLCO4A1, SMC4, SMG5, SMTN, SNCA, SNX33, SOCS6, SORT1, SOX4, SOX6, SPAG7, SPATA9, SPESP1, SPHK2, SPRED1, SQSTM1, SRF, SRSF2, SRSF3, SSBP4, SSH1, SSPN, ST3GAL4, ST3GAL5, ST3GAL6, ST6GALNAC2, STAM, STARD7, STAT6, STIM2, STPG3, STXBP5, SUFU, SWSAP1, SYNGAP1, TARBP2, TBC1D16, TBC1D24, TBC1D7, TCF25, TEDC2, TFAP2A, TFIP11, TGIF1, THOC6, TIMP2, TLCD1, TLCD2, TLCD5, TLE1, TLX2, TMEM107, TMEM138, TMEM204, TMEM79, TMEM87A, TMUB1, TNFRSF12A, TNFRSF14, TNKS, TNRC18, TOGARAM1, TP53, TPCN2, TRA2B, TRAF3IP2, TRAPPC1, TRIM41, TRIM63, TRIP10, TSPAN14, TTYH2, TTYH3, TUBB, TUBB4B, TUSC2, TYR, UBALD1, UBC, UBL3, UBTF, UGCG, UPK2, VAC14, VHLL, VPS37B, VPS9D1, WDFY1, WDR37, WDR6, WDR81, WRAP53, XPO7, YME1L1, YOD1, ZBTB24, ZC3H12C, ZC3H13, ZCCHC14, ZCCHC24, ZCCHC3, ZEB2, ZFP36, ZMIZ1, ZMYND10, ZMYND8, ZNF207, ZNF276, ZNF503, ZNF536, ZNF580, ZNF581

Column: NIHMS1727018-supplement-5.xlsx-WT_Shortening_10kbTSS-WT; NIHMS1727018-supplement-5.xlsx-WT_Shortening_10kbTSS-Melanocyte
Caption: with isogenic mutants and associated with a decrease in gene expression levels (Figures 4C–4E; **Tables S4**)
Genes (304): ABL2, ACBD5, ACSL3, ACTG1, ACTR1A, ADAM10, AGAP3, ALDOA, AMD1, ANKRD13B, ANKRD28, ANP32A, AP2S1, APH1A, APOLD1, ARF6, ARID4B, ARID5B, ARMH4, ARSG, ATF4, ATM, ATN1, ATP1A1, ATP5F1B, BAIAP2, BAZ2A, BCL2, BCL2L12, BCL9L, BMPR2, BRD2, BSG, C11orf58, C12orf76, C1orf54, CA14, CAB39L, CABLES1, CBX3, CCR10, CD44, CDK13, CDK2, CDKN1B, CDKN2C, CENPN, CFL1, CHD2, CIMIP2A, CKS2, CLCN7, CMC2, CNPPD1, CNTNAP1, CNTROB, COQ8B, CRAMP1, CTNNB1, CTNND1, CTSD, CYGB, DALRD3, DAO, DGKA, DUSP16, DUSP4, DUSP6, DYRK1A, EEF1A1, EEF2, EFEMP2, EGLN1, EGR2, EMD, ENO2, ENOPH1, ERBB3, ERBIN, ETS1, ETV1, ETV6, EWSR1, EXTL1, EZR, FAF1, FASTK, FDFT1, FKBP7, FLNA, FMC1-LUC7L2, FMN1, FOXD3, FUS, FZR1, GANC, GDF15, GGPS1, GIT1, GPAT4, GPR137B, GSK3B, H2AC6, HADHA, HADHB, HAUS8, HDGF, HDGFL2, HLA-DMA, HNRNPA2B1, HNRNPDL, HNRNPLL, HNRNPUL1, HOOK2, HOXB7, HOXB8, HSP90AA1, HSPA8, ID2, IDI1, IER2, IER5, IFT140, IFT80, IMPDH2, INPP4B, IQCN, IRF2BP2, IRF4, ITGB1, ITPKB, ITPKC, JARID2, JMJD6, JSRP1, JUNB, JUND, KCNAB3, KCNE4, KCNIP2, KDM2B, KIAA0930, KLF6, KLLN, LAG3, LARP1, LGALS3, LONRF1, LYST, LZTS1, MAFG, MARCKS, MASTL, MAT2A, MBP, MC1R, MED1, MEGF9, MESD, METTL23, MFSD11, MFSD12, MGRN1, MITF, MKLN1, MLF2, MLPH, MMP17, MRPL24, MRPL44, MSMO1, MUS81, MYC, MYL12A, MYO10, MYO9B, NAV2, NDUFAF3, NFE2L2, NOA1, NPAT, NR2F2, NR4A3, NRP2, OAZ1, OGA, ORMDL2, PCGF2, PDZRN3, PHLDA1, PIP4K2A, PLEKHA3, PLEKHH3, PLXNC1, PMEL, POLR2B, PPP1R15B, PPP1R37, PPP4C, PRCC, PRDX2, PRKD3, PRMT1, PSMB3, PSMD11, PTEN, PTGES3, PTMS, PTTG1IP, PYCR1, QRICH1, RAB26, RAB27A, RAB5B, RAP2B, RARA, RASSF3, RBM39, RCAN1, RCC1, RETREG2, REXO1, RGS20, RHBDD3, RPL3, RPL38, RPP25, RRAS, RUNX1, RUNX2, SAFB, SAFB2, SARNP, SCAF1, SCAMP5, SECISBP2, SEMA5A, SEMA6A, SETD5, SETDB2, SGK1, SIRPA, SIRT7, SLC16A6, SLC1A4, SLC23A3, SLC34A3, SLC38A2, SLC4A2, SMC4, SNAI2, SNCA, SORT1, SOX6, SPACA6, SPESP1, SRSF2, SRSF3, SSH1, ST3GAL5, ST3GAL6, STARD7, STPG3, STX10, SUFU, TCF7L2, TEAD1, TFAP2A, TFIP11, TMEM165, TMEM87A, TMUB1, TOB2, TPCN2, TRAF7, TRAPPC1, TRIB1, TRIB2, TRIM63, TRPM1, TSPAN14, TTYH2, TTYH3, TUBB3, TUBB4B, TXNIP, TYR, UBALD1, UBC, UBE2D3, UBXN6, UGCG, UPK2, VAC14, VIM, VPS37B, WDR37, WDR6, YME1L1, ZEB2, ZFP36L1, ZMIZ1, ZNF536, ZNFX1

Column: NIHMS1727018-supplement-5.xlsx-BRAF_Lengthening_10kbTSS-BRAF; NIHMS1727018-supplement-5.xlsx-BRAF_Lengthening_10kbTSS-Melanocyte
Caption: with isogenic mutants and associated with a decrease in gene expression levels (Figures 4C–4E; **Tables S4**)
Genes (10): BTG1, DHX16, MEIS2, NRM, PAX5, PAX6, PPP1R18, RCN1, RNF220, TRIB1

Column: NIHMS1727018-supplement-5.xlsx-RAS_Lengthening_10kbTSS-RAS; NIHMS1727018-supplement-5.xlsx-RAS_Lengthening_10kbTSS-Melanocyte
Caption: with isogenic mutants and associated with a decrease in gene expression levels (Figures 4C–4E; **Tables S4**)
Genes (164): AATF, ADGRL2, AGPAT2, ALX4, ANAPC2, APC2, ARID3A, ATP6V0B, B4GALT2, BHLHE40, BUB3, C14orf39, C17orf100, C19orf25, C20orf204, CABP4, CACNA1C, CACNA1G, CACNG6, CAPN15, CBX8, CCND1, CDHR2, CIRBP, CIRSR, CRMP1, CTXN1, DLX1, DLX2, DLX5, DPH2, EBF4, EFNA2, EFNA3, EGFL7, ELFN1, ELL, EPHB3, EPHB4, ERCC1, EVX1, FAM174C, FBXO24, FEZF2, FOXC1, FOXL2, FOXL2NB, GAD1, GDF7, GFI1, GMDS, GRIN1, HMX2, HMX3, HOXA3, HOXA4, HOXA5, HOXA6, HOXA7, HOXC12, HOXD10, HOXD11, HOXD12, IPO13, ISLR2, ISYNA1, KIAA0753, KIF26A, KISS1R, LBX1, LEF1, LHX1, LMF1, LMX1B, LRCH4, LRRC26, LRRC71, LTO1, MAFA, MAP2K7, MCRIP2, MED31, METAP1D, METRNL, METTL26, NELFE, NFKBIZ, NKX2-1, NKX2-3, NKX2-5, NOG, NPR3, NPTX1, NR5A2, NRN1, ONECUT2, PAX2, PAX6, PAX9, PCSK4, PDGFRA, PEAR1, PFKFB3, PITX1, POLR1G, POU3F2, POU3F3, PPP1R13L, RAB26, RAB40C, RAPGEF3, RCN1, RFX4, RNF44, RPS15, RSRC1, SAP25, SATB2, SCRN2, SHOX2, SIX6, SKIC2, SLC12A9, SLC48A1, SNAPC2, SOX18, SOX7, SOX8, SOX9, SP6, SP9, SPATA20, STC2, STRADA, TBX3, TCEA2, TGFBR3L, TIMM44, TLX1, TLX3, TMEM132E, TMEM134, TMEM210, TRAF7, TRIB2, TTC31, TXNDC17, WFIKKN1, WNT5B, WT1, ZFPM1, ZIC1, ZIC2, ZIC4, ZIC5, ZNF134, ZNF211, ZNF273, ZNF274, ZNF333, ZNF469, ZNF512B, ZNF530, ZNF557

Column: NIHMS1727018-supplement-5.xlsx-WT_Lengthening_10kbTSS-WT; NIHMS1727018-supplement-5.xlsx-WT_Lengthening_10kbTSS-Melanocyte
Caption: with isogenic mutants and associated with a decrease in gene expression levels (Figures 4C–4E; **Tables S4**)
Genes (8): AATF, B2M, LHX1, PATL2, PROX1, ZIC1, ZIC4, ZNF84

Column: NIHMS1727018-supplement-6.xlsx-pBRAF_Shortening_10kbTSS-pBRAF; NIHMS1727018-supplement-6.xlsx-pBRAF_Shortening_10kbTSS-Melanocyte
Caption: and associated with a decrease in gene expression levels (Figures 4C–4E; Tables S4 and **S5**)
Genes (917): ABCD1, ABL2, ACADVL, ACAP3, ACBD5, ACSL3, ACTB, ACTG1, ACTR1A, ADAM10, ADAM9, ADAMTS1, ADAMTS9, ADCY9, ADHFE1, ADM, ADRM1, AGAP3, AGER, AGPAT1, AHNAK, AJM1, ALCAM, ALDOA, ALKBH5, ALOXE3, AMD1, AMDHD2, AMMECR1L, AMPD3, ANG, ANKMY1, ANKRD13B, ANKRD17, ANKRD23, ANKRD28, ANKRD39, ANXA5, AP1M2, AP1S2, AP2S1, APH1A, APOLD1, ARF6, ARHGAP21, ARHGAP5, ARHGEF12, ARHGEF2, ARID1A, ARID1B, ARID2, ARID4A, ARID4B, ARID5B, ARL4C, ARMC9, ARMH4, ARRDC3, ARSG, ASAH1, ASIC3, ASXL1, ATAT1, ATF4, ATM, ATN1, ATP1A1, ATP2A2, ATP5F1B, ATP5F1D, ATP6V0C, AVPI1, BACE2, BAIAP2, BAMBI, BAZ2A, BBC3, BCAP31, BCAS3, BCL11A, BCL2, BCL2L11, BCL2L12, BCL6, BCL9L, BCOR, BCORL1, BEST1, BHLHE40, BHLHE41, BICDL2, BLOC1S1, BMP4, BMPR2, BMX, BNC2, BOLA1, BORCS6, BPIFC, BRD2, BRI3, BRMS1, BSG, BTBD18, BTG1, C11orf58, C12orf76, C17orf75, C19orf12, C1orf54, C20orf96, C3, C8orf44-SGK3, CA14, CAB39L, CABLES1, CARS2, CBARP, CBX3, CBX4, CBX5, CCDC106, CCDC85B, CCND1, CCR10, CD151, CD44, CD63, CD81, CDC25B, CDC37, CDC42EP3, CDCA2, CDK12, CDK13, CDK2, CDK2AP1, CDK2AP2, CDK5, CDKN1B, CDKN2C, CDKN2D, CEMP1, CENPB, CENPN, CERT1, CFAP161, CFL1, CHD2, CHD3, CHD4, CIMIP2A, CIRBP, CISD1, CITED1, CKS2, CLCN6, CLCN7, CLDN6, CLDN9, CLDND2, CLIC1, CMC2, CNNM4, CNPPD1, CNTNAP1, CNTROB, COL12A1, COPS5, COQ8B, CPEB2, CPEB4, CPNE1, CPT1A, CRACR2B, CRAMP1, CSNK1E, CSPP1, CTBP2, CTDNEP1, CTDSP1, CTNNB1, CTNND1, CTSD, CTSW, CUL9, CUTA, CYB561A3, CYB561D2, CYGB, DALRD3, DAO, DAZAP1, DDAH2, DDX3X, DGKA, DHX16, DLG4, DMD, DMPK, DNAJC14, DNMT3A, DOK2, DUSP16, DUSP28, DUSP4, DUSP6, DVL2, DYRK1A, E2F3, EDNRB, EEF1A1, EEF2, EFEMP2, EFNA3, EGFL8, EGLN1, EGLN2, EGR3, EHBP1L1, EIF4A2, ELF1, ELP5, EMD, EME2, EML3, EMP1, ENO2, ENO3, EPOR, ERBB3, ERBIN, ERF, ETFB, ETS1, ETV1, ETV6, EWSR1, EXTL1, EZR, FAF1, FAM53B, FAM89B, FASTK, FAT1, FBXL14, FBXO24, FBXO32, FBXO33, FBXO7, FDFT1, FDPS, FEM1B, FIBP, FKBP14, FKBP7, FLAD1, FLNA, FLRT2, FMC1-LUC7L2, FMN1, FOSL1, FOSL2, FOXD3, FOXH1, FOXO3, FRMD8, FST, FTH1, FUS, FZD8, FZR1, GABARAP, GADD45B, GAMT, GANC, GAS1, GCAT, GCNT2, GDF15, GDNF, GGA1, GGPS1, GIT1, GLI1, GLMP, GLYCTK, GNAQ, GNAS, GPAT4, GPBP1, GPR108, GPR137B, GPR143, GPSM3, GSK3A, GSK3B, GTF2H1, H1-0, H1-4, H2AC13, H2AC14, H2AC17, H2AC20, H2AC21, H2AC25, H2AC6, H2AC7, H2BC13, H2BC14, H2BC17, H2BC21, H2BC26, H2BC5, H2BC9, H3C10, H3C12, H3C4, H3C7, H4C4, H4C5, H4C6, H4C7, HADHA, HAPSTR1, HAUS8, HCFC1, HCFC1R1, HDGF, HES1, HES7, HEXIM1, HEXIM2, HIVEP1, HLA-DMA, HMG20B, HNRNPA1, HNRNPA2B1, HNRNPD, HNRNPF, HNRNPH1, HNRNPL, HNRNPLL, HNRNPU, HNRNPUL1, HNRNPUL2, HOOK2, HOXB6, HOXB7, HOXB8, HOXC10, HOXC4, HOXC6, HOXC8, HOXC9, HPS4, HPS5, HSP90AA1, HSPA1B, HSPA8, HSPD1, HSPE1, HSPE1-MOB4, HUWE1, ID2, IDI1, IER2, IER5L, IFI16, IFT140, IFT80, IGF1R, IGF2BP2, IMP3, IMPDH2, ING1, INHBE, INPP4B, INPP5K, INSIG1, INTS11, IPMK, IQCN, IRF2BP2, IRF2BPL, IRS2, IRX3, IRX5, ITGA7, ITPKB, ITPKC, JADE2, JARID2, JMJD6, JSRP1, JUNB, JUND, KAT2B, KCNAB2, KCNAB3, KCNE4, KCNIP2, KCTD1, KCTD15, KCTD9, KDM2B, KDM6B, KIAA0930, KIF22, KIF26B, KIFC2, KIT, KLF10, KLF12, KLF13, KLF16, KLF3, KLF6, KLF9, KLHL21, KLHL28, KLLN, KMT2A, KMT2D, KNTC1, KRI1, LAG3, LAMA5, LARP1, LBX2, LDB1, LENEP, LGALS3, LIN54, LMNA, LMO4, LONRF1, LPXN, LRCH4, LRRC28, LTBP3, LYST, LZTS1, LZTS2, MAFG, MAMDC4, MAMLD1, MAN1A2, MAP2K3, MAP3K11, MAP3K12, MAPK8IP3, MARCKS, MAT2B, MAZ, MBLAC2, MBNL2, MBP, MC1R, MCF2L, MCL1, MDC1, MED1, MEGF9, MEIS1, MESD, METTL23, MEX3B, MFSD11, MFSD12, MGAT1, MGAT4B, MGME1, MGRN1, MID1IP1, MIDN, MITF, MKLN1, MLF2, MLLT3, MLLT6, MLPH, MLXIP, MMP17, MMP19, MNT, MORF4L1, MRPL24, MRPL43, MRPL44, MRPS18B, MRPS34, MSANTD3, MSH5, MSL1, MSL2, MSMO1, MTA2, MTHFR, MTSS2, MUS81, MVP, MXI1, MYADM, MYC, MYL12A, MYO10, MYO1C, MYO1D, MYO5A, MYO9B, MZF1, NAA38, NAB2, NACC1, NAV2, NDUFAF3, NECTIN2, NEK8, NEMP1, NFE2L2, NFIB, NFIL3, NHSL1, NINJ1, NIPBL, NKG7, NLGN1, NME3, NOA1, NOTCH4, NPAT, NPFF, NPM1, NPRL2, NQO1, NR2F1, NR2F2, NR3C1, NR3C2, NR4A3, NRM, NRP2, NTF3, NTN3, NUBP2, NUDT4, OAZ1, OCA2, OGA, ORMDL2, OSBPL1A, OSBPL9, OTUD7B, PAG1, PAGR1, PARP10, PATZ1, PAX3, PBX2, PCDH10, PCDH7, PCDHGC3, PCDHGC4, PCF11, PCGF1, PCGF2, PCNX3, PDZRN3, PFKFB2, PFN1, PGRMC2, PHF1, PHF13, PHF23, PHLDA1, PHLPP1, PHPT1, PIK3CD, PIK3R4, PIM3, PIP4K2A, PIR, PITPNM1, PLEC, PLEKHA3, PLEKHA4, PLEKHA8, PLEKHG2, PLEKHH3, PLEKHO2, PLXNA1, PLXNC1, PMEL, PNRC1, POLK, POLR2B, POLR2F, POLR2L, POLR3G, PPP1R10, PPP1R15A, PPP1R18, PPP1R37, PPP1R3C, PPP1R42, PPP1R9B, PPP4C, PPT2, PRCC, PRCD, PRDX2, PRKAR1A, PRKCE, PRKCG, PRKD2, PRKD3, PRMT1, PROCA1, PRRT1, PRRT2, PSMB3, PSMD11, PTBP1, PTCH1, PTEN, PTGES3, PTGR3, PTMA, PTMS, PTTG1IP, PUSL1, PYCR1, QKI, QPCT, QRICH1, RAB26, RAB27A, RAB32, RAB34, RAB38, RAB5B, RAB5C, RACK1, RAP2B, RARA, RARB, RASSF1, RASSF3, RBM15, RBM39, RCAN1, RCC1, RDH5, RETREG2, REXO1, RFC4, RGS12, RGS20, RHBDD3, RHOBTB3, RHOF, RIN1, RNASE4, RNF139, RNF167, RNF212B, RNF213, RNF224, RNF5, RNH1, RNPEPL1, ROM1, RPL23A, RPL28, RPL3, RPL38, RPP25, RPS12, RPS19BP1, RRAS, RRM2, RRS1, RSRC2, RTN4, RUNX1, RUNX2, RUNX3, RUSC1, RXRA, SAE1, SAFB, SAFB2, SAMD4A, SARNP, SBF2, SBNO2, SCAF1, SCAMP5, SCD, SDCBP, SECISBP2, SEMA4C, SEMA5A, SEMA6A, SEPHS1, SETD1B, SETD5, SETDB2, SFMBT2, SGK1, SHC4, SIN3A, SIRT7, SIX5, SKI, SKIDA1, SLC11A1, SLC16A6, SLC18B1, SLC19A2, SLC1A4, SLC23A3, SLC25A11, SLC25A45, SLC2A13, SLC34A3, SLC35C1, SLC38A2, SLC3A2, SLC4A2, SLC7A8, SLCO4A1, SLK, SMAD7, SMARCA2, SMC4, SMG5, SMTN, SNAI2, SNCA, SNX33, SNX5, SOCS6, SOX12, SOX4, SOX6, SP1, SPACA6, SPAG4, SPAG7, SPHK2, SPRED1, SPRY1, SPRY2, SPRY4, SPSB3, SPTBN1, SQLE, SQSTM1, SRF, SRRD, SRSF2, SRSF3, SSBP4, SSH1, SSPN, ST3GAL4, ST3GAL5, ST3GAL6, ST6GALNAC2, ST8SIA4, STAG2, STAM, STARD7, STAT6, STIM2, STPG3, STRN4, STX10, STXBP5, SUFU, SWSAP1, SYNGAP1, TAF4, TAMALIN, TARBP2, TBC1D16, TBC1D24, TBC1D7, TBX2, TCF25, TCF7L2, TCHH, TEAD1, TEDC2, TENT4A, TFAP2A, TFIP11, TGIF1, THOC6, TIMP2, TLCD1, TLCD2, TLCD5, TLE1, TLE3, TLNRD1, TLX2, TM2D2, TMEM107, TMEM138, TMEM187, TMEM190, TMEM204, TMEM238, TMEM64, TMEM79, TMEM87A, TMEM88, TMTC2, TMUB1, TNFRSF12A, TNFRSF14, TNKS, TNRC18, TOGARAM1, TPCN2, TPM4, TRA2B, TRAF3IP2, TRAF7, TRAPPC1, TRIB1, TRIB2, TRIM41, TRIM7, TRIM8, TRIP10, TRMT1, TSC22D2, TSHZ1, TSPAN14, TSPAN4, TTC23, TTC9C, TTYH2, TTYH3, TUBB, TUBB3, TUBB4B, TUSC2, TUT1, TXNIP, TYW2, UBALD1, UBC, UBE2I, UBL3, UBTF, UGCG, UPK2, USP38, VAC14, VCPIP1, VHLL, VIM, VMP1, VPS37B, VPS9D1, WBP4, WDFY1, WDR37, WDR6, WDR81, WDR82, WHRN, WNK1, WRNIP1, XPO7, YBX1, YOD1, YWHAZ, YY1, ZBTB1, ZBTB10, ZBTB24, ZBTB25, ZBTB7A, ZBTB7B, ZC3H12C, ZC3H13, ZC3H4, ZCCHC2, ZCCHC24, ZCCHC3, ZEB2, ZFAND5, ZFP36, ZFP36L1, ZFP36L2, ZFP91, ZFTRAF1, ZMIZ1, ZMYND10, ZMYND8, ZNF207, ZNF276, ZNF503, ZNF516, ZNF580, ZNF581, ZNF608, ZNF703, ZNFX1, ZNRD2, ZSWIM6

Column: NIHMS1727018-supplement-6.xlsx-pNRAS_Shortening_10kbTSS-pNRAS; NIHMS1727018-supplement-6.xlsx-pNRAS_Shortening_10kbTSS-Melanocyte
Caption: and associated with a decrease in gene expression levels (Figures 4C–4E; Tables S4 and **S5**)
Genes (855): ABCD1, ABL2, ACADVL, ACAP3, ACBD5, ACSL3, ACTB, ACTG1, ACTR1A, ADAM10, ADAM9, ADAMTS9, ADCY9, ADHFE1, ADM, ADM5, ADRM1, AGAP3, AGER, AGPAT1, AHNAK, AJM1, ALCAM, ALDOA, ALOXE3, AMDHD2, AMMECR1L, ANG, ANKMY1, ANKRD13B, ANKRD17, ANKRD23, ANKRD28, ANKRD39, ANXA5, AP1M2, AP1S2, AP2S1, APH1A, APOLD1, ARHGAP21, ARHGAP5, ARHGEF12, ARHGEF2, ARID1A, ARID1B, ARID2, ARID4B, ARID5B, ARMC9, ARMH4, ARSG, ASAH1, ASIC3, ASXL1, ATAT1, ATF4, ATM, ATN1, ATP1A1, ATP2A2, ATP5F1B, ATP5F1D, ATP6V0C, AVPI1, BACE2, BAIAP2, BAMBI, BAZ2A, BBC3, BCAP31, BCAS3, BCL11A, BCL2, BCL2L11, BCL2L12, BCL6, BCL9L, BCOR, BCORL1, BEST1, BHLHE40, BHLHE41, BICDL2, BLOC1S1, BMPR2, BMX, BNC2, BOLA1, BORCS6, BRD2, BRI3, BRMS1, BSG, BTBD18, BTG1, C10orf90, C11orf58, C12orf76, C17orf75, C19orf12, C1orf54, C20orf96, C3, C8orf44-SGK3, CA11, CA14, CAB39L, CABLES1, CARS2, CBARP, CBX3, CBX4, CBX5, CCDC106, CCDC85B, CCND1, CCR10, CD151, CD44, CD63, CD81, CDC25B, CDCA2, CDK12, CDK13, CDK2, CDK2AP1, CDK2AP2, CDK5, CDK5R1, CDKN1B, CDKN2C, CDKN2D, CEMP1, CENPB, CENPN, CERT1, CFAP161, CFL1, CHD2, CHD3, CHD4, CIMIP2A, CIRBP, CISD1, CITED1, CKS2, CLCN6, CLCN7, CLDN6, CLDN9, CLDND2, CLIC1, CMC2, CNNM4, CNPPD1, CNTNAP1, COL12A1, COPS5, COQ8B, CPEB2, CPEB4, CPNE1, CPT1A, CRACR2B, CRAMP1, CSPP1, CTBP2, CTDNEP1, CTDSP1, CTNNB1, CTSD, CTSW, CUL9, CUTA, CYB561A3, CYB561D2, CYGB, DALRD3, DAO, DAZAP1, DBP, DDAH2, DDX17, DGKA, DHX16, DLG4, DMD, DMPK, DNAJC14, DOK2, DUSP16, DUSP28, DUSP4, DUSP6, DVL2, DYRK1A, E2F3, EBF1, EDNRB, EEF1A1, EEF2, EFEMP2, EFNA3, EGFL8, EGLN1, EGLN2, EGR3, EHBP1L1, ELF1, ELP5, EMD, EME2, EMP1, ENO2, ENO3, EPOR, ERBB3, ERBIN, ERF, ETFB, ETS1, ETV1, EXOC8, EXTL1, EZR, FAF1, FAM53B, FAM89B, FASTK, FBXL14, FBXO24, FBXO33, FDFT1, FDPS, FEM1B, FIBP, FKBP7, FLAD1, FLNA, FLRT2, FMC1-LUC7L2, FMN1, FOSL1, FOSL2, FOXD3, FOXH1, FOXO3, FRMD8, FTH1, FUS, FZD8, FZR1, GABARAP, GABPB1, GADD45B, GAMT, GANC, GAS1, GCAT, GCNT2, GDF15, GDNF, GFI1, GGA1, GGPS1, GIT1, GLI1, GLMP, GLYCTK, GNAQ, GNAS, GPAT4, GPBP1, GPNMB, GPR108, GPR137B, GPR143, GPSM3, GSK3A, GSK3B, GTF2H1, H1-0, H1-4, H2AC13, H2AC14, H2AC17, H2AC20, H2AC21, H2AC25, H2AC7, H2BC13, H2BC14, H2BC17, H2BC21, H2BC26, H2BC5, H2BC9, H3C10, H3C12, H3C4, H3C7, H4C4, H4C5, H4C6, H4C7, HAUS8, HCFC1, HCFC1R1, HDGF, HES1, HES7, HEXIM1, HEXIM2, HIVEP1, HLA-DMA, HMG20B, HNRNPA1, HNRNPA2B1, HNRNPF, HNRNPL, HNRNPLL, HNRNPU, HNRNPUL1, HNRNPUL2, HOOK2, HOXB6, HOXB7, HOXC10, HOXC4, HOXC6, HOXC8, HOXC9, HPS4, HPS5, HSP90AA1, HSPA1B, HUWE1, ID2, IDI1, IER5L, IFI16, IFITM10, IFT140, IGF1R, IGF2BP2, IMP3, IMPDH2, ING1, INHBE, INPP4B, INPP5K, INSIG1, INTS11, IPMK, IQCN, IRF2BP2, IRS2, IRX5, ITGA7, ITGB1, ITPKB, ITPKC, JADE2, JARID2, JMJD6, JSRP1, JUNB, JUND, KAT2B, KCNAB2, KCNAB3, KCNE4, KCTD1, KCTD15, KCTD9, KDM2B, KDM6B, KIAA0930, KIF22, KIF26B, KIFC2, KIT, KLF10, KLF12, KLF13, KLF16, KLF3, KLF6, KLF9, KLHL28, KLLN, KMT2A, KMT2D, KMT2E, KNTC1, KRI1, LAG3, LAMA5, LARGE1, LARP1, LBX2, LDB1, LENEP, LGALS3, LMNA, LMO4, LONRF1, LPXN, LRCH4, LRRC25, LRRC28, LTBP3, LYST, LZTS1, LZTS2, MAFG, MAMDC4, MAMLD1, MAP2K3, MAP3K11, MAP3K12, MAPK8IP3, MARCKS, MAT2B, MAZ, MBLAC2, MBNL2, MBP, MC1R, MCL1, MDC1, MED1, MEGF9, MEIS1, MESD, METTL23, MEX3B, MFSD11, MFSD12, MGAT1, MGAT4B, MGRN1, MID1IP1, MIDN, MITF, MKLN1, MLF2, MLLT6, MLPH, MLXIP, MMP17, MMP19, MNT, MORF4L1, MRPL24, MRPL43, MRPL44, MRPS18B, MRPS34, MSANTD3, MSC, MSH5, MSL1, MSMO1, MTA2, MTHFR, MTSS2, MUS81, MVP, MXI1, MYADM, MYL12A, MYO10, MYO1C, MYO1D, MYO5A, MYO9B, MZF1, NAA38, NAB2, NACC1, NAV2, NDUFAF3, NECTIN2, NEK8, NEMP1, NFIB, NFIL3, NHSL1, NINJ1, NKG7, NLGN1, NME3, NOA1, NOTCH4, NPAT, NPFF, NPRL2, NQO1, NR2F1, NR2F2, NR3C1, NR4A3, NRP2, NTF3, NTN3, NUBP2, NUDT4, OAZ1, OCA2, OGA, ORMDL2, OSBPL1A, OSBPL9, OTUD7B, PAGR1, PARP10, PATZ1, PAX3, PBX2, PCDH10, PCDH7, PCDHGC3, PCDHGC4, PCF11, PCGF1, PCGF2, PCNX3, PDE10A, PEAK3, PFKFB2, PFN1, PHF1, PHF12, PHF23, PHLDA1, PHLPP1, PHPT1, PIK3CD, PIK3R4, PIM3, PIP4K2A, PIR, PITPNM1, PLEC, PLEKHA3, PLEKHA4, PLEKHG2, PLEKHH3, PLEKHO2, PLXNA1, PLXNC1, PMEL, POLK, POLR2B, POLR2F, POLR2L, POLR3G, PPP1R10, PPP1R15A, PPP1R37, PPP1R3C, PPP1R42, PPP1R9B, PPP4C, PPT2, PRCC, PRCD, PRDX2, PRKAR1A, PRKCE, PRKCG, PRKD2, PRKD3, PRMT1, PROCA1, PRRT1, PRRT2, PSMB3, PSMD11, PTBP1, PTCH1, PTEN, PTGES3, PTGR3, PTMA, PTMS, PTTG1IP, PUSL1, PYCR1, QKI, QPCT, QRICH1, RAB26, RAB27A, RAB32, RAB34, RAB38, RAB5B, RAB5C, RACK1, RAP2B, RARA, RARB, RASSF1, RASSF3, RBM15, RBM39, RCAN1, RDH5, RETREG2, REXO1, RGS12, RGS20, RHOF, RIN1, RNASE4, RNF167, RNF212B, RNF213, RNF224, RNF5, RNH1, RNPEPL1, RPL23A, RPL28, RPL3, RPL38, RPP25, RPS12, RPS19BP1, RRAS, RRM2, RRS1, RSRC2, RUNX2, RUNX3, RUSC1, RXRA, SAFB, SAFB2, SAMD4A, SARNP, SBF2, SBNO2, SCAF1, SCAMP5, SCD, SDCBP, SECISBP2, SEMA4C, SEMA5A, SEMA6A, SEPHS1, SETD1B, SETD5, SETDB2, SFMBT2, SGK1, SHC4, SIN3A, SIRPA, SIRT7, SIX5, SKI, SKIDA1, SLC11A1, SLC16A6, SLC18B1, SLC19A2, SLC1A4, SLC23A3, SLC25A11, SLC25A45, SLC2A13, SLC34A3, SLC35C1, SLC38A2, SLC4A2, SLC7A5, SLC7A8, SLCO4A1, SLK, SMAD7, SMARCA2, SMG5, SMTN, SNAI2, SNCA, SNX33, SOCS6, SORT1, SOX12, SOX4, SOX6, SP1, SPACA6, SPAG4, SPAG7, SPHK2, SPRED1, SPRTN, SPRY2, SPRY4, SPSB3, SPTBN1, SQSTM1, SRF, SRRD, SRSF2, SRSF3, SSBP4, SSH1, SSPN, ST3GAL4, ST3GAL5, ST3GAL6, ST6GALNAC2, ST8SIA4, STAG2, STAM, STARD7, STAT6, STIM2, STPG3, STRN4, STXBP5, SUFU, SWSAP1, SYNGAP1, TAF4, TAMALIN, TARBP2, TBC1D16, TBC1D24, TBC1D7, TBX2, TCF25, TCHH, TEAD1, TEDC2, TENT4A, TFAP2A, TFIP11, THOC6, TIMP2, TLCD1, TLCD2, TLCD5, TLE1, TLE3, TLNRD1, TLX2, TM2D2, TMEM107, TMEM138, TMEM187, TMEM190, TMEM238, TMEM79, TMEM87A, TMEM88, TMTC2, TMUB1, TNFRSF12A, TNFRSF14, TNKS, TNRC18, TOGARAM1, TPCN2, TPM4, TRA2B, TRAF3IP2, TRAF7, TRIB1, TRIB2, TRIM41, TRIM7, TRIM8, TRIP10, TRMT1, TSHZ1, TSPAN14, TSPAN4, TTC23, TTC9C, TTYH2, TTYH3, TUBB, TUBB3, TUBB4B, TUSC2, TXNIP, TYW2, U2AF2, UBALD1, UBC, UBE2I, UBL3, UBTF, UGCG, UPK2, VAC14, VCPIP1, VHLL, VIM, VMP1, VPS37B, VPS9D1, WBP4, WDFY1, WDR37, WDR6, WDR81, WDR82, WHRN, WNK1, WNT11, WRNIP1, XPO7, YBX1, YOD1, YWHAZ, YY1, ZBTB24, ZBTB35, ZBTB7A, ZBTB7B, ZC3H12C, ZC3H13, ZCCHC2, ZCCHC24, ZCCHC3, ZEB2, ZFAND5, ZFP36, ZFP36L1, ZFP36L2, ZFP91, ZFTRAF1, ZMIZ1, ZMYND10, ZMYND8, ZNF207, ZNF276, ZNF503, ZNF516, ZNF580, ZNF581, ZNF608, ZNF703, ZNRD2, ZSWIM6
